Paper: PMC8449081
Gene lists read by software from the paper's tables and supplementary files (Rummagene). Names were converted to human gene symbols, whatever the organism studied; row order is not kept.

Column: main.nxml--Gene
Caption: and STXBP1, as the cause of epilepsy in this cohort with heterogeneous phenotypic manifestations **Table 3**  Summary of causative genetic variants included in this studyAMTEPM2AGABRG2GRIN2BPDHXSCN1ASCN2ASLC2A1STXBP1
Genes (9): SLC2A1 SCN2A AMT PDHX EPM2A SCN1A GRIN2B STXBP1 GABRG2
